Paper: PMC9806300
Source: Rummagene, which extracts columns of genes from supplementary tables. Genes are given as human symbols even where the study used another organism, and not in the table's order.

Column: JCMM-27-66-s001.docx-0-Genes_mutation
Caption: PTEN in chRCC. We investigated these genetic alterations in three subtypes of RCC (Table **S1**)  Table S1  Click here for additional data file
Genes (12): BAP1, FH, FLCN, KDM5C, KDM6A, MET, PBRM1, PIK3CA, PTEN, SETD2, TP53, VHL
